Paper: PMC11541906
Source: Rummagene, which extracts columns of genes from supplementary tables. Genes are given as human symbols even where the study used another organism, and not in the table's order.

Column: 41419_2024_7195_MOESM1_ESM.pdf-0-sample
Genes (3): EXOSC2, EXOSC9, EXOSC10

Column: 41419_2024_7195_MOESM1_ESM.pdf-1-P1
Genes (30): TAP1, LYZ, IFI30, CXCL10, MZB1, SOD2, PLAAT4, IL32, BIRC3, CD74, JCHAIN, TMSB10, LBP, CRP, SRGN, CCL19, B2M, SGK1, LAPTM5, SELENOM, LRRC42, CTSS, CXCL5, TYMP, CD68, SPINK1, CXCL9, UBD, STAT1, S100A8

Column: 41419_2024_7195_MOESM1_ESM.pdf-1-P2
Genes (28): CORO1A, COL1A1, CAPG, LSP1, CXCL9, IKZF1, CCL19, MS4A1, CD74, SFRP4, CD37, NCOR2, S100A6, JCHAIN, CHI3L1, LCP1, TIMP1, LTB, COL1A2, LYZ, MMP9, ISLR, DCN, CD44, LUM, TMSB4X, CD52, GPNMB

Column: 41419_2024_7195_MOESM1_ESM.pdf-1-P3
Genes (28): THBS2, ISLR, CXCR4, CYTIP, IGFBP5, TSC22D3, DNAJA4, IL32, ARID5B, CCDC80, NCOR2, LUM, CCL19, TIMP1, CRISPLD2, VCAN, IL7R, MGP, CD3D, LYZ, TNFSF14, NR4A1, JCHAIN, SPARC, CYP1B1, CCDC102B, FBLN2, ADAMTS1

Column: 41419_2024_7195_MOESM1_ESM.pdf-1-P4
Genes (27): TNFSF14, CP, IL32, STAT1, TAP1, NCOR2, PIM2, IRF1, CCL19, CTSS, LCP1, CCL5, CXCL9, UBD, NKG7, CD74, B2M, CD3E, RAC2, LSP1, DEFB1, MZB1, CD3D, PSMB9, PLAAT4, PLA2G2A, CD2

Column: 41419_2024_7195_MOESM1_ESM.pdf-2-IFITM3
Genes (15): WFDC2, PSMB9, EVL, LAP3, TMSB4X, APOL3, BCL2A1, TNFSF10, TWF2, ACTB, IFI27, GSDMD, CD44, IDH2, MDK

Column: 41419_2024_7195_MOESM1_ESM.pdf-2-MZB1
Genes (13): PLEKHO1, VCAN, COTL1, CD79A, ITGB2, SPI1, WIPF1, CTSS, THBS2, ITGAX, CYBB, RAC2, COL3A1

Column: 41419_2024_7195_MOESM1_ESM.pdf-2-IGFBP4
Genes (12): PTGDS, SPARCL1, LTF, CD44, NCOR2, DCN, ITGBL1, MUC6, COL14A1, CD37, TGFB3, IKZF1

Column: 41419_2024_7195_MOESM1_ESM.pdf-2-GBP1
Genes (14): PSMB10, TAP2, ARHGDIB, NLRC5, CORO1A, GBP5, LBP, TYMP, SEL1L3, TXNDC5, GBP2, SOD2, GBP4, EVL

Column: 41419_2024_7195_MOESM1_ESM.pdf-3-gene
Genes (33): FNDC5, RDH16, GSTA2, FH, ACSL1, ADH1B, ETNPPL, SLC27A5, CYP7A1, GPLD1, TAT, ADH4, ACAA2, HMGCS2, MNS1, GLS2, APOC4, CYP8B1, TTR, PDK4, IFI27, DCXR, ALDOB, GSTA1, GPR88, SEC14L2, HSD17B13, BHMT, KLKB1, SLPI, SLC10A1, PLA2G2A, ANO1

Column: 41419_2024_7195_MOESM1_ESM.pdf-3-gene_1
Genes (35): COL3A1, GPX2, SCD, DCDC2, CCN2, CTHRC1, UCHL1, FOS, CRYAB, DLK1, TESC, QSOX1, UGT1A9, NQO1, CRP, LYZ, DKK1, LCN2, KRT23, COL1A2, AKR1B10, COL1A1, SPP1, SERPINE2, FXYD2, CAV2, RELN, MBL2, TIMP1, MGP, PCSK1N, LAPTM4B, PIGR, LY6E, AFP

Column: 41419_2024_7195_MOESM1_ESM.pdf-4-CYP2B6
Genes (14): CTH, CES2, BEX1, SLC22A7, GOT2, HSD11B1, ARG1, AZGP1, FMO3, KNG1, FETUB, TF, CYB5A, G0S2

Column: 41419_2024_7195_MOESM1_ESM.pdf-4-VCAN
Genes (14): ANXA13, SNORC, MYC, CTSC, ABCB1, LUM, SLC9A3, DCN, SPINK1, GLUD1, WNK2, CCL20, SERPINE1, BGN
